Paper: PMC6450744
Gene lists read by software from the paper's tables and supplementary files (Rummagene). Names were converted to human gene symbols, whatever the organism studied; row order is not kept.

Column: v1.xml-Table_3-Unnamed_0
Genes (10): CD14 SELP SELL FUT4 CD28 CTLA4 CEACAM8 GYPA CD19 FCGR3B
